Paper: PMC13649600 (part 2 of 2)
Gene lists read by software from the paper's tables and supplementary files (Rummagene). Names were converted to human gene symbols, whatever the organism studied; row order is not kept.

Column: 41588_2026_2748_MOESM4_ESM.xlsx-5_SuppTable5_DiseaseVariation-Genes_linked_to_SNPs; 41588_2026_2748_MOESM4_ESM.xlsx-5_SuppTable5_DiseaseVariation-Autosomal_genes_linked_to_SNPs
Genes (504): ABI3BP, ABTB3, ACOX1, ACSL3, ACTC1, ADAM28, ADAMTS18, ADAMTS19, ADAMTSL3, ADCY1, ADCYAP1, ADGRE5, ADGRG6, ADK, AHI1, ALX1, ALX4, ANGPTL1, ANK3, ANKRD50, ANKS1B, ANO2, APP, ARHGAP28, ARHGAP29, ARID5B, ARIH1, ASCL1, ASIC4, ASIP, ASTL, ASXL3, ATP11A, ATRNL1, ATXN1, AUTS2, BARX1, BCAM, BCL11B, BCL2A1, BHLHE40, BICC1, BMP4, BMP5, BNC2, BOC, BRD4, BST2, C12orf56, C1GALT1, CACNA2D3, CACNG8, CADPS, CALCRL, CARD8, CCBE1, CCDC157, CCDC6, CCDC80, CD3D, CD40, CD44, CD55, CD83, CDH15, CDH20, CEBPD, CEP85, CHAD, CHD7, CHRND, CHRNG, CLIC4, CLMP, CNTNAP2, COL12A1, COL14A1, COL1A2, COL21A1, COL24A1, COL3A1, COL5A1, COL5A2, COL5A3, COL6A1, COL6A2, COL6A3, COTL1, CPOX, CRACD, CRACDL, CRISPLD2, CRYBG3, CSE1L, CSGALNACT1, CSGALNACT2, CSNK2A2, CSPG4, CUBN, CUX1, CYP26B1, CYP27A1, CYRIB, CYTH4, DAAM2, DCC, DDAH1, DDIT4L, DISP1, DKK3, DLL3, DLX5, DLX6, DNAH14, DPYS, DSTYK, DUSP2, E2F7, ECHDC2, EDAR, EDNRB, EFEMP1, EFNA5, EGFL8, ELF3, ELL, EMID1, EMILIN3, EML1, EML4, EMX2, EN1, ENPP2, EPAS1, EPHA3, EPHB2, ERBB3, ERCC6L2, ESPL1, EXPH5, EXT1, EYA2, EYA4, EZH2, FAT4, FBLIM1, FBN2, FBXO2, FCMR, FGF7, FGFR1, FGFR3, FLT1, FMOD, FNDC1, FOXD3, FOXP1, FREM1, GADD45B, GADD45G, GAS1, GAS7, GDF7, GFPT1, GFRA1, GINS3, GLI3, GLIS1, GLT8D2, GNA15, GOLGA8B, GPC6, GPR155, GPRC5C, GRAP2, GRHL1, GRIA4, GRIP1, GRK5, H3-3B, HAND2, HAS2, HECW1, HHAT, HK2, HLA-A, HLA-B, HLA-C, HLA-DMA, HLA-DMB, HLA-DPA1, HLA-DPB1, HLA-DQA1, HLA-DQB1, HLA-DRA, HLA-DRB1, HLA-DRB5, HLF, HLX, HMCN1, HMGA2, HMOX1, HOXB3, HOXD3, HSPA1A, HSPA1B, IFI30, IGF2BP1, IGF2BP3, IGFBPL1, IGSF9B, IL1R1, INSC, IQCJ-SCHIP1, IRAK3, IRF6, ISLR2, ISYNA1, ITGA7, ITGA8, ITGB4, ITGBL1, IVNS1ABP, JUNB, JUND, KAZN, KCNJ6, KCNK3, KCNMA1, KDM5B, KIAA1671, KIF26B, KLF2, KRT18, KRT5, KRT8, L1TD1, L3MBTL4, LAMB3, LAPTM4A, LDLR, LEF1, LGR5, LHX8, LIFR, LOXL3, LRIG3, LRRC32, LTB, LYVE1, MAB21L1, MAB21L2, MAF, MAFB, MAFF, MAN1C1, MAP7, MAPRE2, MATN2, MCAM, MCOLN2, MED26, MEIS1, MEIS2, MELK, MFAP2, MGLL, MIDN, MLKL, MLLT3, MMP15, MS4A4A, MS4A4E, MS4A6A, MS4A7, MSI2, MSX1, MSX2, MUC4, MUSK, MYB, MYBPH, MYCN, MYH14, MYH9, MYO3B, MYOG, NALCN, NAV2, NAV3, NBL1, NCALD, NCAPH, NCKAP5, NECTIN1, NEGR1, NFATC1, NFIB, NFIC, NFKBIZ, NHSL1, NIPAL2, NKX2-5, NNAT, NOTCH1, NOVA2, NRP1, NRXN1, NRXN3, NTN1, NXN, OLFML2A, ONECUT3, OSBP2, OSR1, OSR2, PAPPA, PAPSS1, PAX1, PAX3, PAX7, PAX9, PBX4, PCBP2, PCDH18, PCSK9, PDE10A, PDE2A, PDE5A, PDE7B, PDGFB, PDGFRA, PHACTR2, PHACTR3, PHLDB2, PHLPP1, PITX2, PKP1, PLA2G4A, PLA2G4C, PLAGL1, PLAU, PLCD4, PLD1, PLEK2, PLEKHA4, PLEKHH2, PLEKHO2, PLPP3, PLXND1, PPM1E, PPP1R16B, PPP1R9A, PPP3CA, PRDM16, PRDM2, PRELP, PRKCE, PRKCH, PRKCZ, PRRX1, PTCH1, PTK7, PTPRD, PTPRF, PTPRT, PYGL, RAB11FIP2, RAB7A, RAC2, RAD51B, RALYL, RASIP1, RASSF4, RAX, RBFOX1, RBFOX2, RBM24, RELN, RERG, RGS20, RHBDL3, RHCE, RHOJ, RNF180, ROBO2, ROR2, RORB, RSPH9, RSPO3, RTKN, RUNX1, RUNX1T1, RUNX2, RYR3, SAE1, SATB2, SCML4, SDK2, SEMA3A, SEMA3D, SEMA3E, SERPINF1, SERTAD4, SETBP1, SFRP5, SGSM1, SH3GL3, SH3PXD2B, SHISA6, SHROOM3, SIK3, SIN3A, SIRAL2, SKAP1, SKI, SLAIN1, SLC11A1, SLC15A3, SLC16A7, SLC25A21, SLC27A6, SLC2A1, SLC7A10, SLCO1A2, SLIT3, SMARCA2, SMOC2, SNAI2, SOBP, SOCS3, SORBS1, SORCS2, SOX6, SOX9, SPAG9, SPON1, SRGAP2, SRL, SSBP3, ST6GAL2, ST6GALNAC2, STC2, STK3, STMN4, STX12, SUGCT, SUPT3H, SYK, SYNDIG1, SYNE2, SYNPO2, SYT1, SYT14, TACC3, TAGLN, TBC1D23, TBX15, TBX3, TCF25, TCF4, TENM4, TEX14, TFPI, TGFA, THBS2, THSD4, TIPARP, TMEM135, TMEM26, TNC, TNF, TNFRSF11B, TNNT2, TPX2, TRPC3, TRPS1, TUBB3, TWIST1, TWIST2, USP12, USP32, VAV3, VCAN, VEGFC, VGLL3, VPS13B, VWA5B1, VWF, WIF1, WIPF1, WNK4, WNT5A, XYLT1, YWHAZ, ZC3H12C, ZC3HAV1, ZFHX3, ZFP36L1, ZHX2, ZMAT4, ZNF385C, ZSWIM5, ZSWIM6

Column: 41588_2026_2748_MOESM4_ESM.xlsx-5_SuppTable5_DiseaseVariation-Autosomal_spatial_genes
Genes (365): ACAN, ACTA1, ACTA2, ACTC1, ACTG1, ACTG2, ADAM33, ADGRV1, ALB, ALDH1A1, ALX1, ANGPT1, ANGPTL7, APCDD1, AQP5, ASPN, ATP1A2, BARX1, BFSP1, BHMT, BHMT2, BMP4, BMP5, BMPER, BOC, CADPS2, CALB1, CALB2, CASP3, CBLN2, CBLN4, CCL2, CCN1, CCN2, CKB, CLDN11, CLDN5, CLU, CNTN5, CNTN6, COL11A1, COL12A1, COL14A1, COL17A1, COL18A1, COL1A1, COL1A2, COL21A1, COL2A1, COL3A1, COL4A2, COL5A2, COL6A3, COL6A6, COL8A1, COL9A1, COL9A3, COLEC12, COXFA4L2, CP, CPLX4, CRABP1, CRIP1, CRYAA, CRYAB, CRYBA1, CRYBA2, CRYBA4, CRYBB1, CRYBB2, CRYBB3, CRYGC, CRYGD, CRYGS, CRYM, CSRP2, CST1, CXCL12, CXCL14, CYP1B1, CYTL1, DACH1, DAPL1, DCN, DCT, DES, DIPK2A, DKK1, DKK2, DLK1, DLX2, DLX3, DLX5, DMGDH, DMP1, DPT, EBF3, EDNRA, EEF1A1, EGR1, ELAVL4, EMX2, ENPP2, EPHA3, EPYC, FABP5, FABP7, FGF8, FGFBP2, FLRT2, FN1, FOXC1, FOXC2, FOXD1, FOXE3, FOXF2, FOXG1, FOXL2, FOXP2, FRZB, FST, GAL, GALNTL6, GAP43, GATA2, GATA3, GDF10, GJA1, GJA3, GJA8, GKAP1, GNG8, GNRH1, GRP, H3-3B, HAND1, HAND2, HDAC9, HES1, HES6, HIC1, HLA-B, HLA-DQB1, HMX1, HNRNPA1, HPSE2, HSD17B2, HTRA1, ID2, ID3, IFI44L, IGF1, IGF2, IGFBP5, IGSF10, INA, INHBA, INSM2, IRX1, IRX3, IRX5, KCNV1, KCTD12, KIF19, KLHL41, KREMEN2, KRT13, KRT15, KRT18, KRT19, KRT5, KRTAP3-1, LGALS1, LIM2, LIX1, LOX, LPL, LRRN3, LRRTM3, LUM, LYPD1, LYPD3, LYZ, MAB21L2, MAFB, MAP2, MATN1, MATN4, MDGA2, MEOX1, MEOX2, MGP, MIA, MIP, MKX, MMP15, MOXD1, MPO, MPZ, MRPS6, MSX1, MSX2, MYBPH, MYH3, MYH8, MYL1, MYL11, MYOG, NALF1, NCAM2, NDNF, NDST3, NEB, NEFL, NEFM, NELL1, NETO1, NEUROD1, NKD1, NKX3-2, NNAT, NPR3, NPTX1, NPY, NR2F1, NR5A2, NRG3, NRP2, NRXN1, NTS, OGN, OPCML, OSR1, OSR2, PARM1, PAX1, PAX3, PAX6, PAX7, PAX9, PCDH10, PCP4, PENK, PF4, PHOX2B, PITX1, PITX2, PMEL, POSTN, POU3F3, PPP1R17, PRDM6, PRG4, PRND, PROX1, PRPH, PRRX1, PRSS12, PTN, RBP1, RBP4, RDH10, RELN, RGCC, RGMB, RGS10, RGS2, RGS5, RNASE1, RPL11, RPL21, RPL31, RPL35A, RPL5, RPL6, RPS11, RPS2, RPS23, RPS26, RPS27, RPS27A, RTN1, S100A9, S100B, SCIN, SCRG1, SCX, SEMA3C, SEMA3E, SEPTIN4, SERPINI2, SFRP1, SFRP2, SFRP4, SHH, SHISA3, SHOX2, SIM2, SIX1, SIX2, SLC26A7, SLC38A11, SLC6A1, SLITRK6, SMOC2, SMR3B, SNCG, SOX2, SPARCL1, SPOCK3, SPP1, SPRR1B, SST, STMN2, STMN4, SULF1, SULT1E1, SYT4, TAFA1, TAGLN, TAGLN3, TBX3, TDRD7, TES, TFAP2B, TGFB2, TGFBI, THBS1, THBS4, TLX3, TM4SF1, TMTC1, TNC, TNFRSF19, TNNC1, TNNC2, TNNI1, TNNI2, TNNT1, TNNT2, TNNT3, TPM1, TRH, TRIL, TRPA1, TRPM3, TRPS1, TTN, TTYH1, TUBB2B, TUBB3, TWIST2, TYR, TYRP1, UCMA, VCAM1, VCAN, VGLL3, VIM, VMO1, WNT5A, ZIC1, ZIC2, ZNF503, ZNF804A

Column: 41588_2026_2748_MOESM4_ESM.xlsx-5_SuppTable5_DiseaseVariation-Autosomal_linked_disease_genes
Genes (1287): AASS, ABAT, ABCA1, ABCA5, ABCC8, ABCC9, ABHD5, ACAN, ACE, ACOX1, ACTA1, ACTA2, ACTB, ACTG1, ACTG2, ACTN1, ACTN2, ACTN4, ACVRL1, ADAM17, ADAM22, ADAMTS10, ADAMTS15, ADAMTS18, ADAMTS2, ADAMTS3, ADAMTSL1, ADAMTSL4, ADARB1, ADCY3, ADCY5, ADD3, ADGRG1, ADGRG6, ADGRV1, ADK, AEBP1, AFF3, AFF4, AGO1, AGO2, AGR2, AGRN, AGTPBP1, AGTR1, AHI1, AK9, AKT2, AKT3, ALDH1A2, ALDH1A3, ALDH3A2, ALK, ALMS1, ALPL, ALX1, ALX3, ALX4, AMBN, ANGPT1, ANGPT2, ANK1, ANK3, ANKH, ANKRD11, ANLN, ANO1, ANO10, ANO3, ANO5, ANTXR1, ANTXR2, ANXA11, AP1B1, AP1G1, AP1S3, APC2, APCDD1, APOA1, APOE, APOL1, APOLD1, ARFGEF2, ARHGAP24, ARHGAP29, ARHGAP31, ARHGEF1, ARHGEF2, ARHGEF38, ARID1B, ARL13B, ARNT2, ARPC1B, ASH1L, ASPA, ASPH, ASPM, ASPNAT, ASXL1, ASXL3, ATCAY, ATG7, ATP10A, ATP11A, ATP1A2, ATP1A3, ATP2A2, ATP2B1, ATP6V0A1, ATP8B1, ATP9A, ATXN1, ATXN2, AUTS2, AXIN2, AXL, B2M, B4GALT1, BAG3, BANK1, BBS9, BCAS3, BCL11A, BCL11B, BDNF, BIN1, BIRC3, BLK, BLM, BLNK, BMP2, BMP4, BMPER, BMPR1A, BMPR1B, BNC1, BNC2, BRAF, BRCA1, BRCA2, BRD4, BRIP1, BUB1, BUB1B, C1QB, C1R, C1S, C3orf52, CA2, CACNA1A, CACNA1B, CACNA1C, CACNA1D, CACNA1G, CACNA1S, CACNA2D1, CACNA2D2, CACNB4, CADM3, CAMK2B, CAMK2G, CAMSAP1, CAMTA1, CASP10, CAST, CASZ1, CAT, CAV1, CBFB, CBL, CCBE1, CCDC134, CCDC141, CCDC39, CCDC88A, CCND1, CCND2, CCNF, CCR1, CCR6, CD151, CD247, CD28, CD4, CD79B, CD81, CD96, CDC45, CDC73, CDH1, CDH11, CDH2, CDH23, CDH3, CDK19, CDK5RAP2, CDK6, CDK8, CDKN1A, CDKN1C, CDKN2C, CDON, CELF2, CENPE, CENPF, CEP152, CEP41, CEP55, CEP63, CEP85L, CFI, CHD1, CHD2, CHD3, CHD4, CHD6, CHD7, CHKA, CHN1, CHRM3, CHRNA1, CHRNB1, CHRND, CHRNG, CHST3, CHSY1, CIITA, CIT, CKAP2L, CLDN1, CLDN10, CLDN11, CLEC7A, CLIP2, CNP, CNTN1, CNTNAP1, CNTNAP2, COBLL1, COG7, COL11A1, COL11A2, COL12A1, COL13A1, COL17A1, COL18A1, COL1A1, COL1A2, COL25A1, COL27A1, COL2A1, COL3A1, COL4A1, COL5A1, COL5A2, COL6A1, COL6A2, COL6A3, COL7A1, COL9A1, COL9A2, COL9A3, CORO1A, COX4I2, CP, CPE, CPLX1, CPOX, CRB1, CRB2, CREB3L1, CRLF1, CRTAP, CRX, CRYAB, CSF1R, CSGALNACT1, CTCF, CTNNA2, CTNNB1, CTNND1, CTNND2, CTSC, CTSH, CTSK, CUBN, CUL3, CUX1, CXCR4, CYBA, CYFIP2, CYP1B1, CYP26B1, CYP27A1, DAAM2, DACT1, DAG1, DBH, DCC, DDB2, DDR2, DEF6, DENND5A, DES, DHX9, DIAPH1, DISP1, DKK1, DLG5, DLK1, DLL1, DLL3, DLL4, DLX5, DMP1, DMPK, DMXL2, DNA2, DNAAF3, DNAH11, DNAH5, DNAH7, DNAI1, DNAJB6, DNAJC13, DNAJC6, DNASE1L3, DNM1, DNMT3B, DOCK3, DOCK6, DOCK8, DOK7, DPP6, DPYD, DPYS, DPYSL5, DRD2, DSC3, DSG3, DSP, DST, DSTYK, DUSP6, DYNC2H1, DYNC2LI1, DYRK1A, EBF3, ECE1, ECM1, EDAR, EDARADD, EDN1, EDN3, EDNRA, EDNRB, EFEMP1, EFEMP2, EGFR, EGR2, EIF2AK3, EIF4A2, EIF4A3, EIF4H, ELN, ELOVL4, EMC10, EML1, EMP2, EN1, ENG, ENPP1, ENTPD1, EPB41, EPCAM, EPOR, ERBB3, ERBB4, ERCC1, ERCC6L2, ERF, ESAM, ESCO2, ESPN, ETS1, ETV6, EXOC2, EXT1, EXTL3, EYA1, EZH2, F10, F13A1, FAM111B, FAM20A, FAM20C, FANCA, FANCD2, FANCI, FAS, FAT4, FBLN1, FBLN5, FBN1, FBN2, FBXO7, FCGR2A, FDFT1, FERMT3, FGF10, FGF12, FGF5, FGF8, FGF9, FGFR1, FGFR2, FGFR3, FGFRL1, FILIP1, FKBP10, FKBP14, FLI1, FLNB, FLNC, FLRT3, FLT4, FLVCR2, FN1, FOS, FOSL2, FOXC1, FOXC2, FOXF1, FOXG1, FOXL2, FOXP1, FOXP2, FRAS1, FREM1, FREM2, FRMD4A, FTH1, FTL, FTO, FUS, FUT8, FXR1, FZD2, FZD4, FZR1, GABBR1, GABBR2, GABRA1, GABRA2, GABRB2, GALE, GALNT2, GALNT3, GAS1, GAS2, GATA2, GATA3, GATA6, GCH1, GCLC, GFI1B, GFPT1, GFRA1, GHR, GIMAP5, GJA1, GJB2, GJB6, GLDN, GLI1, GLI2, GLI3, GLIS3, GLS, GLUL, GNA14, GNAI1, GNAI3, GNAO1, GNAQ, GNAS, GOLGA2, GP1BB, GPC6, GPRC5B, GPSM2, GPT2, GRB10, GREB1L, GREM2, GRHL2, GRHL3, GRIA1, GRIA2, GRIA4, GRIK2, GRIN2A, GRIN2B, GRIN2D, GRIP1, GRM7, GRN, GSC, GSN, GTF2IRD1, GYPC, HACE1, HAVCR2, HBA1, HBA2, HBB, HCK, HCN1, HDAC4, HDAC9, HECW2, HELLS, HERC1, HEY2, HHAT, HIC1, HID1, HIVEP2, HK1, HLA-B, HLA-DPA1, HLA-DPB1, HLA-DQA1, HLA-DQB1, HLA-DRA, HLA-DRB1, HMBS, HMGA2, HMOX1, HMX1, HNMT, HNRNPA1, HNRNPA2B1, HNRNPC, HNRNPH1, HNRNPR, HNRNPU, HOXA2, HPGD, HPSE2, HS3ST6, HS6ST1, HSPA9, HSPD1, HSPG2, HTRA1, HYDIN, ICOSLG, IFIH1, IFNG, IFNGR1, IGF1, IGF1R, IGF2, IGFBP7, IGLL1, IGSF3, IHH, IKZF1, IL10RA, IL11RA, IL17RD, IL1RN, IL21R, IL23R, IL2RA, IL2RB, IL6, IL6R, IL6ST, IL7R, IMPDH2, INSR, IPO8, IQSEC1, IRF1, IRF3, IRF6, IRF8, IRF9, IRX5, ITGA3, ITGA6, ITGA7, ITGA8, ITGAM, ITGB2, ITGB3, ITGB4, ITGB6, ITK, ITPR1, IVNS1ABP, IYD, JAG1, JAG2, JAK3, JAM2, JAM3, JARID2, JAZF1, JMJD1C, JUP, KANK2, KAT6A, KCNA1, KCNAB2, KCNC2, KCNH5, KCNJ2, KCNJ6, KCNJ8, KCNMA1, KCNN2, KCNN3, KCNQ1, KCNQ3, KCNT1, KCTD1, KDELR2, KDM1A, KDM5B, KDM6B, KDR, KIF11, KIF14, KIF15, KIF1A, KIF1B, KIF21A, KIF22, KIF23, KIF26A, KIF5A, KIF5C, KIT, KITLG, KL, KLF1, KLF13, KLHL24, KLHL41, KMT2C, KMT2E, KNL1, KNSTRN, KRAS, KREMEN1, KRT14, KRT17, KRT4, KRT5, KRT6A, KRT86, KY, KYNU, LAMA2, LAMA3, LAMA5, LAMB1, LAMB2, LAMB3, LAMC2, LARGE1, LCA5, LCK, LDLR, LEMD3, LEPR, LFNG, LGI1, LGI4, LHX1, LHX4, LIFR, LIG1, LIMS2, LIN28B, LINGO1, LIPH, LMBR1, LMNA, LMNB1, LMNB2, LMX1B, LOX, LPAR6, LPL, LRAT, LRBA, LRP1, LRP2, LRP4, LRP5, LRP6, LRPPRC, LRRC32, LRRC8A, LRRK2, LTBP1, LTBP2, LTBP3, LTBP4, LUZP1, LYN, LYST, LZTFL1, MAB21L1, MAB21L2, MACF1, MAD1L1, MAF, MAFB, MALT1, MANBA, MAP1B, MAPK1, MAPRE2, MAPT, MASP1, MAT2A, MATN3, MATR3, MCTP2, MDFIC, MECOM, MED12L, MED13L, MEF2C, MEGF10, MEIS2, MEOX1, MFAP5, MGP, MICAL1, MITF, MKRN3, MLPH, MMP13, MMP14, MMP2, MMP23B, MN1, MOCS1, MPZ, MRPS22, MRPS28, MSH2, MSMO1, MSX1, MSX2, MTHFR, MUSK, MYBPC1, MYC, MYCN, MYF5, MYF6, MYH11, MYH3, MYH8, MYH9, MYL1, MYLK, MYO18B, MYO1E, MYO5A, MYO9A, MYOD1, MYOF, MYPN, MYRF, MYT1L, NABP1, NALCN, NANS, NBAS, NBEA, NCAPD2, NCAPD3, NCAPG2, NCAPH, NCF2, NCF4, NDE1, NDNF, NEB, NECTIN1, NECTIN4, NEDD4L, NEU1, NFASC, NFIA, NFIB, NFIX, NFKB1, NFKB2, NFKBIA, NGF, NHLH2, NIPBL, NKX2-5, NKX3-2, NLRP1, NLRP3, NOG, NOTCH1, NOTCH2, NOTCH3, NOVA2, NPHP3, NPHS1, NPM1, NPR3, NR2F1, NR3C1, NR4A2, NRCAM, NRXN1, NSUN6, NTNG1, NTRK2, NUAK2, NUMA1, NXN, OBSCN, OBSL1, OCA2, OCLN, ODC1, OPTN, ORC4, ORC6, OSTM1, OTUD7A, OTX2, P4HB, PABPN1, PAFAH1B1, PAK1, PAPPA2, PAX1, PAX2, PAX3, PAX6, PAX7, PAX8, PAX9, PBX1, PCDH12, PCDH15, PCLO, PCNT, PCSK9, PDE10A, PDE11A, PDE2A, PDE4D, PDGFB, PDGFRA, PDGFRB, PDPN, PERP, PGAP1, PGM1, PGM2L1, PHACTR1, PHIP, PHLDB1, PHOX2B, PIEZO1, PIEZO2, PIGQ, PIK3CD, PIK3CG, PIK3R1, PITX1, PITX2, PKD2, PKDCC, PKHD1, PKP1, PLA2G6, PLAGL1, PLAU, PLCB1, PLCB4, PLCE1, PLCG2, PLCH1, PLEC, PLEKHG2, PLEKHM1, PLK4, PLOD1, PLOD2, PLOD3, PLVAP, PLXND1, PML, PMM2, PMP22, PNP, POC1A, PODXL, POGZ, POLG2, POLH, POLR2A, PON2, POU3F3, POU4F1, PPARG, PPARGC1A, PPFIBP1, PPM1B, PPP1CB, PPP1R12A, PPP1R15B, PPP1R17, PPP2CA, PPP2R2B, PPP3CA, PRDM13, PRDM16, PRKAG2, PRKCD, PRKCG, PRKCZ, PRKD1, PRKG1, PRKG2, PRNP, PRRT2, PRRX1, PSAP, PSMB8, PTCH1, PTCH2, PTEN, PTF1A, PTH1R, PTHLH, PTPN14, PTPN22, PTPRF, PTPRJ, PTPRO, PUF60, PUM1, PUS7, PXK, QRICH1, RAC2, RACGAP1, RALA, RAP1B, RAP1GDS1, RAPSN, RARB, RASGRP2, RAX, RBBP8, RBPJ, RD3, REEP1, RELB, RELN, RELT, RERE, REV3L, RHBDF2, RHOA, RHOH, RIC1, RIPK1, RIPK4, RNASET2, RNF125, RNF216, ROBO1, ROR2, RORC, RPE65, RPGRIP1, RPL11, RPL21, RPL26, RPL35A, RPL8, RPS10, RPS15A, RPS28, RRAS2, RREB1, RRM1, RSPH1, RSPH9, RSPO1, RSPO2, RTL1, RUNX1, RUNX2, RUSC2, RYR1, RYR3, SALL1, SALL4, SAMHD1, SASH1, SATB2, SBF2, SCARB2, SCARF2, SCLT1, SCN1A, SCN1B, SCN3A, SCN4A, SCN8A, SCN9A, SCNN1A, SCNN1B, SCUBE3, SEC24D, SEC31A, SELENBP1, SEMA3A, SEMA3E, SEMA5A, SERPINE1, SERPINF1, SERPINH1, SET, SETBP1, SETD5, SETX, SFRP4, SGCD, SGCG, SGMS2, SGPL1, SH3PXD2B, SH3TC2, SHANK3, SHOC2, SIK1, SIK3, SIM1, SIN3A, SIX1, SIX2, SIX3, SIX6, SKI, SLC11A1, SLC12A2, SLC18A2, SLC19A3, SLC1A3, SLC24A4, SLC25A21, SLC2A1, SLC2A3, SLC30A10, SLC31A1, SLC35D1, SLC39A14, SLC39A8, SLC4A10, SLC5A5, SLC6A1, SLC6A17, SLC6A9, SLC9A3, SLCO2A1, SLF2, SMAD2, SMAD3, SMAD6, SMARCA2, SMARCE1, SMC5, SMOC1, SMOC2, SNAI2, SNAP25, SNCA, SNCAIP, SNRPN, SOBP, SOX10, SOX11, SOX18, SOX2, SOX4, SOX5, SOX6, SOX9, SP7, SPARC, SPATA7, SPEG, SPI1, SPIB, SPIDR, SPINK5, SPINT2, SPP1, SPRED1, SPRED2, SPRY4, SPTA1, SPTAN1, SPTB, SPTBN1, SQSTM1, ST14, STAC3, STAT1, STAT3, STAT4, STAT6, STIL, STK4, STRA6, STT3B, STX11, STX3, STXBP1, STXBP2, SULT2B1, SUZ12, SVIL, SYK, SYNE1, SYNJ1, SYT1, TACR3, TACSTD2, TANC2, TANGO2, TAP1, TBC1D23, TBC1D2B, TBCD, TBL1XR1, TBX1, TBX15, TBX2, TBX3, TBX5, TBXAS1, TCF12, TCF3, TCF4, TCTN3, TECR, TEK, TENM3, TFAP2A, TFAP2B, TFRC, TG, TGFA, TGFB1, TGFB2, TGFB3, TGFBI, TGFBR1, TGFBR2, TGIF1, THSD1, THSD4, TICAM1, TLR4, TMEM107, TMEM163, TMEM165, TMEM231, TMEM67, TMPRSS6, TNFAIP3, TNFRSF11A, TNFRSF11B, TNFRSF1A, TNFRSF1B, TNFRSF9, TNFSF11, TNFSF15, TNNI2, TNNT1, TNNT3, TP63, TPM2, TPM3, TPM4, TPO, TRAF3, TRAK1, TRIO, TRPC6, TRPM3, TRPS1, TRPV3, TRPV4, TSHR, TSHZ1, TSPAN12, TSPEAR, TTC7A, TTN, TTPA, TUBA1A, TUBB, TUBB2B, TUBB3, TUBB4B, TUBB6, TUSC3, TWIST1, TWIST2, TYMP, TYR, TYRP1, UBA2, UBE2T, UBR1, UCHL1, UGDH, UGP2, UHRF1, UNC13A, UNC80, UPB1, UROD, USH1C, USH2A, USP18, VANGL2, VDR, VPS13B, VPS13C, VRK1, VSX1, VWA1, VWF, WARS2, WASF1, WDR26, WDR45B, WDR62, WDR72, WHRN, WIPF1, WLS, WNK1, WNT5A, XPR1, XRCC2, XYLT1, YAP1, YWHAE, YWHAG, ZAP70, ZBTB16, ZBTB18, ZBTB20, ZBTB7A, ZEB2, ZFPM2, ZIC1, ZIC2, ZMIZ1, ZNF462, ZNF469, ZSWIM6
